Gene lists read by software from the paper's tables and supplementary files (Rummagene). Names were converted to human gene symbols, whatever the organism studied; row order is not kept.

Genes (17): ABCB1, ATF2, CREB1, CSF2, CYP7A1, ERBB2, FOS, IL1B, IL6, MMP13, NFKB1, NR1I2, PLA2G4A, REL, RELA, TNF, TRPV1
Column: 12906_2024_Article_4641.nxml-Table_2-Proteinsabbreviation

Paper: PMC11438257
